Gene lists read by software from the paper's tables and supplementary files (Rummagene). Names were converted to human gene symbols, whatever the organism studied; row order is not kept.

Genes (7): ALK BTK CD274 EGFR ERBB2 IL17A KRAS
Column: v1.xml-Table_6-Target

Paper: PMC13721409
